Paper: PMC9246683
Gene lists read by software from the paper's tables and supplementary files (Rummagene). Names were converted to human gene symbols, whatever the organism studied; row order is not kept.

Column: jvms-84-872.nxml--Gene
Caption: reaction volume of 20 µl. Primer sets used in this study are shown in **Table 1**  Primer sequences of mucin genes and reference genes used in this studyMUC2MUC5ACHMBSRPL32RPS18
Genes (5): HMBS, MUC2, MUC5AC, RPL32, RPS18
